Paper: PMC10806268 (part 99 of 167)
Source: Rummagene, which extracts columns of genes from supplementary tables. Genes are given as human symbols even where the study used another organism, and not in the table's order.

Column: mmc5.xlsx-h_all_v2022_1_Hs_symbols-Unnamed_332
Genes (584): ABCA2, ABCB7, ABCE1, ABCG1, ABITRAM, ABR, ACAP2, ACAT1, ACTC1, ACTL6A, ACVRL1, ADAM17, ADAM9, ADAMTS2, ADCY7, ADGRB1, ADIPOQ, ADNP2, AGBL4, AKT1, AKT2, ALX4, ANXA2, APBB1, APEX1, APLF, APOL1, AQP1, AQP2, ARG1, ARHGAP29, ARHGEF2, ARID1B, ARMC10, ARRB1, ASMT, ATAT1, ATF5, ATG14, ATG5, ATP6V0C, ATP7A, B2M, B4GALT1, BABAM2, BACE1, BAX, BBS4, BCL6, BEND6, BIRC3, BLK, BMP4, BMP6, BMP7, BRCA2, BRDT, BRI3, BRSK1, BTBD3, C1QC, C3AR1, CA1, CACNA2D2, CAPG, CAPRIN2, CARD9, CASC3, CASP8, CASR, CATIP, CBFA2T2, CBLC, CBLL1, CCAR2, CCDC66, CCL21, CCL25, CCNJ, CCNT2, CCR2, CD248, CD40, CD6, CD74, CD79A, CD84, CDC16, CDC42, CDK1, CDKL3, CEACAM1, CECR2, CEP78, CERKL, CFLAR, CHM, CHST2, CHST9, CLEC4M, CLN8, CLTA, CMIP, CNGA3, CNOT6L, CPAMD8, CSH1, CTNNB1, CTU2, CUL3, CXCL12, CXCR2, CXCR4, CYSLTR1, DACT1, DCP1A, DCXR, DDB1, DDR2, DDRGK1, DDX25, DDX4, DECR2, DEK, DHX9, DISC1, DLG1, DOK2, DST, DUSP1, DUSP16, DUSP9, EEF1AKMT2, EFNA1, EID3, EIF2S3, EIF2S3B, ELANE, ELK4, EN1, ENG, ENO1, ENY2, EPHB2, EPM2AIP1, EPRS1, EPS8, ERAP1, ERBB2, ERCC6, EREG, ESRRA, ETFDH, ETV1, EXT2, EZH1, EZR, F2R, FABP1, FADD, FAM171A1, FBL, FBXL13, FBXL6, FBXO21, FBXO6, FCGR2B, FGF11, FGF13, FGF20, FGF4, FGF6, FGF9, FKBP7, FLOT2, FLT3, FLT4, FMO2, FOS, FOXK1, FTMT, FZD3, FZD9, GABPA, GABRA6, GALNT8, GALR2, GAS6, GCC2, GCGR, GFRA1, GFRAL, GFUS, GIMAP7, GJC2, GNAT2, GNLY, GNMT, GNRHR, GPC3, GPER1, GPR31, GRID2, GRIN1, GRIN2B, GSK3B, GSN, GSTP1, GSTZ1, GZMB, H2AC19, H4C2, H4C9, HAS2, HCAR1, HELZ2, HES7, HEXB, HEY1, HEY2, HEYL, HFE, HIF1AN, HLA-A, HLA-B, HMGB1, HMGB2, HNRNPA1L2, HOXB4, HSF1, HSP90AB1, HSP90B1, HSPA1B, HSPA2, HSPA9, HTR1B, HTR2C, HTR3D, ICAM2, ID4, IDH1, IFNA10, IFNA21, IFNG, IFT81, IGFBP2, IGFBP5, IKBIP, IL12RB2, IL1RAP, IL21, IL23A, IL6, IMPG1, INHA, INS, INTS1, IP6K2, IQCB1, IREB2, IST1, ITGB1, JAGN1, JAZF1, JHY, JPH3, KARS1, KAT2A, KAT2B, KAT6A, KCNJ14, KDM2A, KDM4D, KDR, KIF13A, KIF16B, KIFAP3, KLRC4, KLRK1, KMT5A, KRAS, KRT17, KRT35, KRTAP20-3, LAMC2, LCN1, LGALS3, LGALS9B, LIG4, LIMCH1, LOXL3, LPAR3, LRP1, LRP2, LRRC24, LRRC4B, LRRC4C, LRRC59, LSM3, LTF, MAD2L1, MAGEA2B, MAGOH, MAP2, MAPK8, MAPT, MARCKS, MCL1, MCOLN3, MCPH1, MLST8, MPC2, MRE11, MRPL13, MRPL30, MST1R, MSTN, MT-CO3, MTX1, MUC20, MVB12A, MYBL2, MYOCD, MZB1, N4BP1, NCAPH, NCK2, NCOA5, NCOR2, NDEL1, NDN, NDUFA7, NDUFV1, NEDD4, NEIL2, NENF, NFIB, NGLY1, NHERF1, NKX3-1, NLGN4Y, NME8, NMUR2, NOS1, NPBWR1, NPHP3, NPR1, NPY2R, NQO1, NRGN, NSMCE2, NSMCE3, NTNG2, NUP188, NUP42, OCRL, OLIG3, OR1D2, OR2A25, OR2A4, OR2W1, OR4C45, OR4K2, OR4N2, OR4S2, OR51D1, OR5C1, OR5M3, OR5T3, OR7G3, ORC1, ORC3, ORMDL1, OXT, P2RX5, P2RX7, PAH, PAK3, PANX1, PARD6B, PDE2A, PDGFA, PDXP, PENK, PFAS, PFKFB2, PFN4, PHF1, PHGDH, PHKA2, PI4K2B, PIK3C2A, PIK3CB, PIN1, PIP4P1, PKD1, PKD1L3, PKD2, PLA2G10, PLAAT4, PLCB1, PLD1, PLEK, PMEPA1, PPP1R11, PPP1R14B, PPP2CB, PPP2R1A, PRDM15, PRELP, PRKAA2, PRKACB, PRKACG, PRKN, PRP4K, PSEN1, PSMD8, PSMD9, PSME2, PTK2B, PTN, PTPN20, PUM2, PUS1, QRICH1, RAB5A, RABGEF1, RAC1, RAC2, RACGAP1, RAP1GDS1, RAPGEF6, RASAL1, RBPMS2, RC3H2, RGP1, RGS4, RHOB, RHOH, RND3, RNF10, RNF112, RNF31, ROBO4, ROCK2, RPL10, RPL38, RPS23, RPS6KA1, RPTOR, RS1, RTKN2, RTN4, RWDD1, SANBR, SCN10A, SCN3B, SCNN1B, SCRIB, SDC1, SDCBP, SEC14L1, SELENOS, SEMA3E, SEMA5B, SERAC1, SERGEF, SERPINB7, SERPINF1, SESN1, SFPQ, SFRP1, SHH, SIN3A, SIX1, SKP1, SLAMF1, SLC10A1, SLC10A7, SLC12A3, SLC16A1, SLC17A7, SLC19A1, SLC23A2, SLC24A1, SLC35A2, SLC36A1, SLC38A7, SLC39A8, SLC43A1, SLC6A1, SLC6A11, SLFN11, SMAP1, SMARCA2, SMARCB1, SMPD3, SNCA, SND1, SP100, SPINK1, SPIRE1, SPRY4, SPTA1, SRC, SREBF1, SRI, SRP54, SRP68, SRSF6, SSH2, STAC, STAP1, STAT5B, STATH, STC2, STK39, STX2, STX8, SUMO1, SYT11, TACO1, TAOK1, TAOK3, TAT, TBC1D2, TBCCD1, TEK, TENM4, TFPI2, TFRC, TGM2, TH, THRAP3, THY1, TIMM22, TJP2, TLR2, TLR3, TMEM161A, TMEM79, TMEM80, TMF1, TMUB1, TNFAIP3, TNNC2, TOR1B, TPCN2, TRIM46, TRMT5, TRPC4AP, TTBK1, TTN, TUBB2B, TUT1, TVP23B, UBE2D1, UBP1, UCN, UFM1, USF2, USP1, USP17L2, USP28, VAMP7, VDAC1, VEGFA, VPS18, VPS37B, WEE2, WFDC13, WIPI1, WNT4, WWC1, XK, ZAP70, ZBTB38, ZBTB7A, ZC3H12A, ZCCHC3, ZFPM2, ZNF658, ZRANB3, ZW10

Column: mmc5.xlsx-h_all_v2022_1_Hs_symbols-Unnamed_333
Genes (579): ABCG1, ABHD12, ACER2, ACP6, ACTG1, ADAM12, ADCK1, AFP, AGO1, AHDC1, AJUBA, AKR7A2, AKT1, AKT2, ALAS2, ALDOA, ALKAL1, ALLC, ALS2, AMPD1, ANKRD53, ANXA2, APC, APOA1, ARC, ARG1, ARG2, ARHGAP35, ARHGAP45, ARHGEF7, ARL5C, ARRB1, ARRB2, ASS1, ATF4, ATG14, ATP7A, ATP8A2, ATXN7, BAD, BAG6, BAK1, BBS2, BCL3, BCL9, BICRAL, BIRC3, BLOC1S1, BMP4, BTK, BTRC, BUB3, C2CD5, CA1, CAAP1, CACTIN, CAPZA1, CASP2, CASP3, CASP4, CASP9, CASR, CAT, CCDC66, CCL2, CCN1, CD19, CD320, CD38, CD40LG, CD74, CD79B, CD81, CDC14B, CDH1, CDK11A, CDKL5, CDYL, CENPV, CEP162, CGN, CHD6, CHD7, CHST15, CITED1, CKAP2, CLEC2D, CLEC5A, CLIC4, CNFN, CNGA4, CNOT7, COG3, CRACR2A, CRIPT, CROCC, CTDNEP1, CTSB, CXCL12, CYB561A3, CYFIP1, CYP4F2, CYP7B1, DDX25, DDX49, DIAPH1, DLG5, DNAJA1, DNAJB2, DSC1, DTNBP1, DUSP22, DUSP3, DYNC2H1, DYRK1A, DYRK3, EBF3, EFNB1, EGFL8, ELF1, ELL3, ENDOG, ENO1, ENPP1, EP300, EPO, EPRS1, ERBB2, ERBB4, ERLEC1, ERN1, ESRRA, ETS1, ETV2, EXOSC2, EXOSC7, EZH2, F2R, F2RL1, FABP2, FBN1, FBXL5, FBXO31, FBXO5, FCER1G, FCGR3A, FCN3, FERMT1, FERRY3, FGF10, FGF12, FGF5, FGF7, FMR1, FOXK1, FPR1, FZD5, GABRB1, GABRR3, GAP43, GAS1, GAS2L2, GATA1, GATA2, GBGT1, GEM, GEMIN2, GFPT2, GFRA1, GH1, GIT1, GLI1, GLUL, GMEB2, GNAI2, GNG5, GOLGA8G, GP1BA, GPC3, GPR17, GPR65, GPX4, GRHL1, GRN, GSPT1, GSTO1, GSTP1, GTF2H5, H2AC18, H2AC20, H2AC4, HAND1, HCK, HDAC7, HES1, HFE, HGF, HLA-B, HLA-DMA, HMGA2, HMGB2, HMGCS2, HOOK1, HOXC8, HPCAL4, HRNR, HSP90AA1, HSPA8, HSPB1, HTR2A, HTR4, HTRA3, HUS1, IAPP, ICAM3, IDH2, IFNAR1, IFNGR2, IFNW1, IGF2R, IGFBP7, IL10, IL11RA, IL13, IL19, IL36RN, IL6R, INHA, INHBA, INPP5D, INS, IQCE, IQGAP1, ISG15, ITGAV, JADE1, JCAD, KCNAB3, KCND3, KCNJ15, KCNT2, KDM2B, KIF2A, KIF2B, KIF2C, KIF9, KIFAP3, KIT, KMT5C, KNG1, KRT18, KRT79, KRTCAP2, LAPTM4B, LAPTM5, LDLRAP1, LEMD2, LEPROTL1, LGALS3BP, LIG3, LIPG, LLGL1, LMNA, LRIG2, LRP2, LRP6, LRRC55, LSM2, LY96, LYN, MAP10, MAP1B, MAP1LC3A, MAP1S, MAP2K4, MARK1, MBNL1, MDFIC, MECP2, MED12, MEN1, MFF, MLEC, MLKL, MMD, MRPL27, MRPS11, MSH6, MSRB3, MST1, MT-CYB, MT3, MTBP, MTSS1, MTSS2, MUSK, MYH9, NAA30, NAPB, NDUFA8, NDUFS4, NEDD4, NEURL1, NEUROG3, NF1, NGF, NIPSNAP2, NLGN1, NLRP1, NLRP11, NLRP12, NME5, NNT, NOC2L, NOS2, NPTX1, NPY5R, NR2E1, NRCAM, NRN1, NRTN, NSDHL, NTN1, NTNG1, NUP62, NUPR1, ODAM, OGDH, OGFOD1, OGG1, OPA1, OR10K2, OR11H7, OR1K1, OR2A14, OR2V1, OR4C6, OR4K2, OR4Q2, OR5H14, OR5M8, OR7A10, ORMDL3, OTP, OTX2, OVOL1, OXTR, P2RX7, P2RY6, PAIP2, PALLD, PAN3, PARD6A, PARP11, PAWR, PAXX, PCSK9, PDE3A, PDK3, PELO, PEPD, PFKFB1, PGAM2, PHB1, PHKB, PIEZO1, PIK3CA, PIK3CB, PIK3CG, PIK3R5, PINK1, PKD2, PKNOX1, PKP2, PLA2R1, PLAAT2, PLEC, PLSCR2, PLXNB1, PMPCB, PNPLA8, POFUT2, POLE3, POPDC3, POU3F2, PPBP, PPM1A, PPP1R16B, PPP2CA, PRAM1, PRDM1, PRELID1, PREX1, PRKAB1, PRKAG3, PRKCE, PRKCI, PRMT6, PRNP, PRPF6, PSG9, PSMD13, PTEN, PTPN1, QPCT, RAB5B, RAB8B, RACGAP1, RALA, RAPGEF2, RBFOX3, RBMXL2, RBPJ, RCSD1, RDH14, RFX6, RGN, RHAG, RIF1, RNASE13, RNF31, RNF6, RNFT2, RP2, RPL22, RPL7, RPLP0, RPS6KA3, RPS6KA4, RSPO2, RTN4, S100A14, SAA1, SAMD4B, SCARB1, SCGB1A1, SCIN, SCNN1A, SCX, SCYL2, SDCBP, SECISBP2, SEMA3F, SEMA4F, SEPTIN7, SESN1, SETD6, SFPQ, SFRP2, SGK3, SHOX2, SHTN1, SIK2, SIRT1, SIRT2, SIRT6, SIX3, SLA2, SLC10A2, SLC15A1, SLC16A2, SLC20A1, SLC27A1, SLC30A3, SLC39A12, SLC39A4, SLC4A1, SLC6A4, SLC8A1, SLF2, SLPI, SMAD1, SMARCA4, SMARCC1, SMO, SMPD3, SMURF1, SORBS2, SOX13, SOX2, SPEN, SPHK1, SPI1, SPRR3, SPTAN1, SPTBN4, SPTLC2, SRF, SRI, SRP68, SRPRA, SRSF7, SSTR1, ST8SIA3, STAT5A, STAU1, STAU2, STC1, STEAP2, STK4, STKLD1, STMN1, STRADB, SULT1C4, SUPT7L, SYK, SYNJ1, TAF1, TAOK1, TCIM, TCTN2, TDO2, TDRD12, TENT4B, TFAP2B, TGFB1, THBS1, THUMPD2, THY1, TLK1, TLR4, TLR9, TMEM100, TMEM161A, TMEM63B, TMPRSS6, TNFAIP1, TNFRSF1A, TNFSF11, TNFSF14, TNN, TNNC1, TNP1, TPT1, TRAF6, TRIM24, TRPC1, TRPM2, TRPV4, TSLIG2, TSPOAP1, TVP23C, TYK2, UBE2D3, UBE2Q1, UNC5B, UNC79, USF1, USP2, USP7, VAMP3, VASP, VAV1, VEGFA, VEGFC, VHL, VPS33B, VPS54, VSIR, WBP2NL, WFS1, WNT16, WNT5A, XCL1, XRCC5, YEATS2, YIPF4, YLPM1, YWHAE, YY1, ZBTB7C, ZC3HAV1, ZCCHC4, ZFP36, ZFP36L1, ZNF385A, ZNF92, ZNRF2, ZPR1

Column: mmc5.xlsx-h_all_v2022_1_Hs_symbols-Unnamed_334
Genes (575): AACS, ABCA12, ABCB10, ABCC11, ABT1, ACBD7, ACTL6B, ACTN3, ADAM17, ADGRL1, ADTRP, AGRN, AJUBA, AKAP6, AKT1, ALG2, ANKRD26, ANXA7, AP3D1, APBB2, APEX1, APOH, APRT, ARF6, ARG2, ARHGAP39, ARHGAP4, ARHGAP44, ARL8B, ARNT2, ART4, ASB2, ATG2B, ATL1, ATP11C, ATP13A5, ATP1A2, ATP2B1, ATP5F1B, ATRX, ATXN1L, AURKA, AURKB, AVPR1B, B3GAT1, BAD, BAG2, BARD1, BBS4, BCAR1, BCL2, BCL6, BIN1, BLOC1S3, BMP5, BMP7, BRAF, BRCA1, BRIP1, C1QA, C5, CACNA1I, CACNA1S, CACNA2D2, CACNB3, CAPZA2, CARD8, CASP3, CASS4, CATSPER3, CAV3, CCAR2, CCL5, CCNB1, CCS, CCT7, CD19, CD274, CD38, CD4, CD81, CDC14A, CDC25A, CDC26, CDHR1, CDY2B, CENPX, CHD7, CHST3, CLEC6A, CLSTN3, CMKLR2, CNOT1, COBL, COP1, COPG2, CORO1B, CSDC2, CSF3R, CSTF1, CX3CL1, CXCL1, CXCL9, CXCR4, CYP4F2, DAOA, DCDC1, DDIAS, DDIT3, DDX21, DEFA4, DERL1, DHX36, DIS3, DISP1, DKC1, DKK1, DLG2, DNAJA1, DNMBP, DOCK1, DUSP6, DYRK2, ECSIT, EEF2K, EFNB2, EGR2, EID1, EIF2S1, EIF2S3, ENO2, ENPP2, EPO, EPOR, ERBB3, ERCC6, ERN1, ESR1, ETV3, ETV4, EVL, EXOSC9, EXT1, EYA2, F12, F2, F2RL1, F7, FABP3, FAM110C, FAM53B, FAR1, FBH1, FBXL4, FBXO4, FCGR1A, FCGRT, FERD3L, FGF13, FGF2, FGF6, FGF8, FHL2, FKBPL, FMN2, FMO3, FMR1, FNIP1, FOXC2, FOXN1, FOXP1, FPR2, FURIN, FYB2, GABPA, GABRB2, GADD45A, GAP43, GAS2L2, GAS6, GATA3, GBE1, GCG, GCLC, GDF2, GFER, GFRA1, GH1, GH2, GIT1, GJD4, GNA12, GNGT1, GPC1, GPC3, GPLD1, GPR108, GPR37L1, GPRASP3, GPRC5D, GTF2I, GUCA1C, H2AC19, H2BW2, HADH, HAUS6, HAVCR2, HEY2, HLA-DMB, HM13, HMGA2, HMGB3, HOMER2, HOMER3, HS3ST3B1, HSD3B1, HSP90AA1, HSP90AB1, HSPA1A, HSPD1, HTR2A, HTR2B, HTR2C, HTR5A, HTRA4, HTT, HYKK, IBA57, ICAM4, IDH3A, IFNAR2, IFT172, IGF1, IGF2BP3, IL10RB, IL12B, IL15, IL1R2, IL22RA1, IL6ST, INCENP, INHBB, INPP5D, INPP5K, INSYN2A, IPO5, IRAK2, IRF4, ITGA10, ITGB1, KALRN, KANSL3, KCNA3, KCNE1, KCNG4, KCNH5, KCNIP3, KCNJ16, KIF2B, KLRC1, KMT5C, KNTC1, KRT19, KRT81, LAPTM5, LCE2B, LIMS1, LIN9, LMX1A, LPAR3, LRCH4, LRP5, LRRC8A, LYN, MAGEA2B, MAP2K4, MAP3K15, MAP4K4, MAP6, MBD3, MBP, MEAK7, MED10, MED17, MEF2C, MFAP1, MINK1, MMD, MMP28, MRM1, MRPL1, MS4A1, MSH2, MSH6, MSX1, MT-ND1, MTMR6, MUC2, MVK, MYO1C, MYO1G, MYO9A, MZT2B, NCAPG2, NCAPH2, NDRG4, NDUFA9, NDUFS5, NEDD9, NEK11, NELFB, NELFE, NEURL1, NFKBIZ, NGFR, NKD2, NLRC3, NMNAT3, NOD2, NOP53, NOTCH1, NOX4, NPC1L1, NPEPPS, NPTX2, NR2F2, NR3C1, NR4A1, NRG1, NRP1, NSDHL, NTF3, NUDT19, NUF2, OASL, OGFOD2, ONECUT2, OPA1, OR11H4, OR2A5, OR2T1, OR4C12, OR4K13, OR4Q2, OR51E1, OR52A5, OR5D14, OR5H15, OR5M11, OR8S1, P2RX1, P2RX4, PAPPA2, PBRM1, PCBD1, PCK2, PDE4B, PDGFRB, PDK4, PEDS1, PFKFB2, PGA5, PHACTR1, PHEX, PHKG1, PI4K2A, PIGP, PIGY, PIK3CA, PIK3R1, PIP4K2B, PKD2, PLA2G4A, PLAAT1, PLAC8, PLCB1, PLCG2, PLD3, PLD6, PLEC, PLEKHM1, PLK1, PLSCR3, PLXNA4, PMAIP1, POLA2, POLD4, POU4F1, PPFIA2, PPP1R12A, PRAMEF5, PRDM9, PRDX5, PRKAB2, PRKAG1, PRKAG2, PRKCQ, PRKD1, PRKN, PSD4, PSMD10, PTCHD3, PTEN, PTH, PTH2R, PTK7, PTPN12, PTPN22, PTPN3, RAB13, RAB25, RAB30, RABEP2, RACGAP1, RAD54L, RAG1, RALB, RAP2A, RBMS3, RBX1, RGCC, RHOA, RHOH, RNASEK, RNF125, RNF34, RPGR, RPS5, RPS6KA6, RRM2B, RUNX1, RXRA, S100A8, SCARA5, SCARB1, SCARB2, SCARF1, SCGB1A1, SCHIP1, SCNN1B, SCO2, SEC31A, SEC31B, SELE, SEMA3F, SEMA4A, SEMA4G, SERPINB12, SFSWAP, SGCA, SH3RF1, SHTN1, SIRT1, SIX4, SKA3, SKI, SLC10A1, SLC11A1, SLC11A2, SLC15A2, SLC16A13, SLC1A1, SLC20A2, SLC25A19, SLC25A36, SLC25A37, SLC30A3, SLC35F6, SLC39A12, SLC48A1, SLC6A6, SMAD1, SMAD3, SMAD7, SMARCA5, SMARCB1, SMARCC2, SMG9, SNAP29, SNW1, SNX25, SOD3, SORL1, SOS1, SOX17, SOX4, SOX6, SPAG8, SPHK2, SPTB, SRC, SRP72, SRPX, SRPX2, SSH3, SSTR2, ST6GALNAC3, STAC, STAT1, STAT3, STAT5B, STIM1, STON2, STOX1, STRN, STX3, STX7, SULT1B1, SUZ12, SYDE2, SYT11, SYT4, TAF9B, TBX2, TCL1A, TDP1, TEK, TENM3, TGM2, THBS2, THOC7, THRA, THRAP3, TLE2, TMEM59, TMEM79, TMOD1, TMOD3, TMTC1, TNF, TNFAIP3, TNFSF4, TNNI1, TNPO3, TNXB, TOR1A, TP53, TRAF3, TRAT1, TREM2, TRIL, TRIM21, TRIM68, TRPC3, TRPV6, TSEN2, TSKU, TTC21B, TTLL3, TUB, TXLNG, UBE2L3, UGT1A4, USF2, USP13, USP22, VAV2, VEGFC, VIL1, VIM, VRK1, WDR83, WNK4, WNT5B, XCR1, YTHDF2, YWHAH, ZC3H7A, ZDHHC20, ZNF16, ZNF207, ZNF335, ZNF584, ZNF679, ZSCAN23

Column: mmc5.xlsx-h_all_v2022_1_Hs_symbols-Unnamed_335
Genes (575): A2M, AARSD1, ABCC11, ABCC8, ABCD1, ACKR3, ACSL1, ACSL3, ACTA1, ADAMTS3, ADGRE1, ADGRL3, AEBP1, AGMO, AHI1, AKT2, AMFR, APOA1, AQP11, ARHGAP17, ARHGEF16, ARL2BP, ARNT, ARRB2, ARVCF, ASIC3, ATAT1, ATG5, ATP1A3, ATP1B1, ATP2A3, ATP5F1D, ATP5ME, ATP6V0A4, ATP6V1G1, AURKC, B3GNT5, BAG3, BBIP1, BBS7, BCAP31, BCR, BMP10, BMP4, BMP8B, BPTF, BRD4, BRIP1, BTK, C1QA, C2CD5, C3, C5AR1, CAB39L, CACNA1C, CACNA1H, CACNB4, CALM1, CAMK1D, CAMP, CAPZB, CARD10, CATIP, CAV1, CCDC172, CCDC57, CCL19, CCR10, CCR2, CCR9, CD101, CD74, CDC42, CDH1, CDKL2, CFLAR, CHD7, CHMP4A, CHMP4C, CHST11, CILK1, CLEC4E, CLEC7A, COG8, COXFA4, CSDE1, CSNK1G1, CSTF2, CUEDC2, CYB5R5, DBNL, DCAF8, DDAH1, DDIT3, DDX56, DEFB104B, DENND1A, DHX33, DKK1, DKK4, DLST, DLX2, DNMT3L, DOT1L, DROSHA, DSN1, DST, DUSP22, DUSP7, DYNC1LI2, E2F1, ECE2, EGF, EHD4, EIF4B, ELMOD1, EML4, ENPP1, ENPP2, ENPP3, EPO, EPRS1, ERBB4, ERCC1, ERN1, ETV1, ETV5, ETV6, EXOC7, EXT2, EYA1, EZH2, EZR, F2R, FABP4, FABP5, FATE1, FBN2, FBXO3, FCGR2B, FCN1, FERD3L, FGF14, FGF7, FGF9, FGFR1, FHIT, FHL3, FIGNL1, FLT1, FMN1, FMO4, FNDC3A, FOXJ1, FOXP1, FOXP3, FPGS, FPR3, GABRB3, GAL, GAS6, GATA1, GATA2, GATA6, GCK, GCLC, GCLM, GDF6, GFI1, GH2, GHR, GIMAP1, GJA1, GNAI2, GOLPH3, GPAM, GPC2, GPLD1, GREM1, GRHL2, GRK4, GSAP, GSTT4, H2BC21, H4C1, HAND2, HCLS1, HELB, HEXA, HEY1, HGSNAT, HK3, HLA-DOA, HLA-DPB1, HOMER1, HOMER2, HOXD8, HP, HS3ST3A1, HSD3B2, HSF1, HSP90AB1, HSPA1A, HSPA1B, HTR2B, HTR2C, HTR6, ICA1, IDH3B, IDNK, IDO2, IFNA2, IFNB1, IGF1R, IL12B, IL12RB1, IL15RA, IL16, IL1B, IL23A, IL38, IL7, ILDR2, INCA1, INPP5F, INS, IRF1, IRF7, ITGA8, ITGB3, ITIH5, ITPKA, JADE1, KAT6B, KCNA2, KCNG2, KCNIP2, KCNK1, KCNK4, KIF23, KIFAP3, KLF7, KLHL3, KLRC2, KMO, KPNB1, KRT13, KRT31, KRT82, LAMTOR4, LARGE1, LCE3D, LCMT1, LEP, LGALS13, LGALS7B, LHX1, LIFR, LMAN1L, LMCD1, LONP1, LOXL3, LRP4, LSM1, LSM5, LYL1, MACROH2A1, MAML1, MAN1A1, MAP1LC3B2, MAP2K1, MAP3K13, MAPK7, MCF2, MCM3, MECOM, MED13L, METTL3, METTL5, MEX3C, MFHAS1, MICU2, MINK1, MLH1, MMEL1, MMS19, MORC2, MPC2, MRPL44, MS4A1, MSH3, MSH6, MT-ND2, MTM1, MTMR7, MTOR, MUC4, MYLK, MYO10, MYO18A, MYO5A, NAIF1, NAV3, NCAPH2, NCCRP1, NCF1, NCKIPSD, NDEL1, NDUFA10, NDUFS6, NECAP1, NFATC4, NFKBID, NKD1, NKX6-1, NOSIP, NOTCH2, NR1D1, NRGN, NTF4, NTNG2, NUBP1, NUDT8, NUP153, NUP42, ODF2, ONECUT1, OPRK1, OR10K2, OR2A1, OR2A7, OR2J2, OR4K13, OR4K17, OR51B6, OR52B2, OR56B4, OR5AR1, OR5K3, OR5L1, ORAI3, OTOP3, OXSR1, P2RX4, P3H1, P4HA1, PAGR1, PAK1, PARVA, PC, PCK1, PDGFB, PDIA3, PELI1, PELO, PFDN5, PGAP4, PGC, PHF14, PHKG2, PHOX2B, PI4K2A, PIAS1, PIK3CA, PIK3CG, PIK3R2, PIK3R3, PIK3R5, PINK1, PIP4K2B, PIWIL3, PKHD1, PKP4, PLAT, PLEKHF1, PLN, PLPP1, PLSCR4, PML, POLE3, POLN, POU4F2, POU5F1, PPFIA1, PPIL2, PPM1B, PPP1CA, PPP1R11, PRAME, PRAMEF9, PRDX6, PRF1, PRKACA, PRKCA, PRKCB, PRKCG, PRKCZ, PRNP, PRR16, PSEN1, PSMG2, PTBP2, PTEN, PTHLH, PTPN1, PTPN6, PTPRK, PYCR1, QKI, RAB11A, RAB22A, RAB27B, RAB7A, RALY, RAP1B, RARA, RBM20, RBMX, RBPJ, RDH16, RESF1, RGCC, RHAG, RHOG, RIBC2, RNASEK, RNF34, ROCK2, ROS1, RPS6, RPS6KC1, RRAGD, RRP7A, RSPH9, RTKN2, RUNX3, RXRB, S100A9, SASH1, SCNN1D, SCYL2, SDC4, SEC22B, SELP, SEMA4A, SEMA4C, SERPINB11, SERPINB12, SERPINF1, SESN2, SFMBT1, SFRP1, SGCD, SGTA, SIGIRR, SKIL, SLC10A6, SLC12A1, SLC16A1, SLC16A13, SLC17A5, SLC24A3, SLC25A1, SLC29A1, SLC30A6, SLC34A1, SLC37A2, SLC6A9, SLC7A14, SLC7A5, SLC8A1, SMARCC1, SMARCD1, SNAP25, SNX10, SOCS1, SOX4, SOX9, SPATA22, SPC25, SPEF2, SPMIP6, SPTBN1, SPTBN4, SREBF1, SRF, SRGN, SRPRA, SSTR3, ST6GALNAC4, STAT2, STAT3, STAT6, STC1, STK26, STX12, STX4, SUFU, SV2C, SYNE1, TAS2R13, TBC1D24, TBXT, TECR, TENM4, TESPA1, TET3, TFAP2D, TGFB1, TGFBRAP1, THOC1, THY1, TIGAR, TLN1, TLR2, TLR4, TLX3, TNC, TNF, TNFRSF13B, TNFSF13, TNNI2, TNPO2, TPD52L1, TPI1, TPST2, TRA2B, TRAF2, TRAF7, TRARG1, TRHDE, TRIM32, TRIM45, TRIM49D1, TRIM68, TRPC4, TRPC7, TRPM1, TSKU, TSPOAP1, TTC4, TUBA4A, TVP23A, TWF1, UBASH3B, UBC, UBQLN4, UBR2, UGT1A1, UMOD, USP33, UVRAG, VAV2, VCL, VDR, VGLL4, VIL1, VIPAS39, VLDLR, VPS13D, VPS4A, VRK2, VSIG10L2, WARS1, WIPF1, WNT1, WNT4, WNT6, YEATS2, ZBTB16, ZFP62, ZNF304, ZNF467, ZNF718, ZSCAN4

Column: mmc5.xlsx-h_all_v2022_1_Hs_symbols-Unnamed_336
Genes (563): ABCD4, ABL1, ACE2, ACHE, ACKR2, ACSL4, ACTG1, ADGRF5, ADGRL2, AGO2, AKAP6, ALDH2, ALMS1, ALPK1, AMIGO1, AMPD2, ANAPC2, ANK2, AP3B1, APOA2, ARHGAP44, ARHGEF10L, ASAP3, ASH1L, ASIC4, ASPA, ATAD3A, ATAT1, ATF1, ATF2, ATM, ATP2A2, ATP2B1, ATP6V0B, ATP6V1E1, ATP6V1G1, ATP8B1, AURKA, AVP, B4GALT1, BANK1, BBS7, BCAR3, BCL6, BCL6B, BCL7C, BCL9L, BDKRB1, BDKRB2, BHLHA15, BHLHE40, BICD2, BIN1, BIRC2, BLM, BMAL1, BMP2, BMP5, BNC1, BORCS8, BRCA2, BRD1, BRINP2, BUB1, C1QB, C2CD4B, C3, CABP5, CACNA1D, CACNA1G, CACNA2D4, CAMK1, CAMK2A, CASC3, CASP7, CAV1, CBFB, CCL21, CCM2, CCND2, CCNF, CCZ1B, CD22, CD34, CD36, CD70, CDH1, CDK2, CELSR1, CELSR3, CFAP97D1, CHMP2A, CHMP2B, CHMP4A, CHORDC1, CLASP1, CLEC9A, CLOCK, CNOT6, COLEC11, COPZ1, CORO1C, CRLF2, CSTF3, CXCL12, CYBB, CYP4F12, CYRIB, DDX25, DDX56, DEFA1B, DGKZ, DHRS3, DHX58, DMTN, DMXL2, DNAI2, DNAJB13, DNM1, DNMT3L, DOCK10, DOK6, DRG1, DROSHA, DTNBP1, DVL1, DYNLT1, DZIP1, ECT2, EIF4ENIF1, EIF4G1, ELF4, ELL, EMX1, ENPEP, ENPP4, EP300, EPRS1, ERCC2, EREG, ERN1, ERO1A, ESR1, ETS1, ETV6, EVX1, EWSR1, EXOSC3, EXTL1, EZH2, F13B, F2, FABP6, FADD, FBP1, FBXO5, FBXW8, FCN1, FGD2, FGF10, FGF8, FGFR2, FGFR3, FMOD, FN1, FOS, FOXD1, FRG1, GABRD, GALC, GATA2, GATA4, GCLC, GCLM, GCNT1, GDF3, GFAP, GFRA4, GHR, GHRL, GLDC, GLI1, GMFB, GNB3, GNPAT, GOPC, GPER1, GPR3, GPR4, GPRC6A, GPX1, GREM2, GSR, GSX1, GTPBP4, GUCY1A1, GUCY1A2, GZMB, H2BC13, H4C4, H6PD, HAVCR2, HCAR2, HCLS1, HDAC4, HECW2, HEXB, HEY2, HFE, HHATL, HLA-B, HLA-DOB, HLA-DQB1, HOMER1, HOXA3, HOXD9, HPGD, HSP90B1, HSPA1A, HSPA1B, HSPA8, HSPB1, HSPD1, HTR3A, HTR7, HYAL1, IDH3G, IGF2, IKBKB, IKBKG, IL12RB2, IL13, IL17A, IL1RN, IL36B, IL7R, ILRUN, ING5, INHA, INO80, IRF4, IRGM, IRS1, IRS2, IRX3, ISYNA1, ITGA10, ITGAL, ITGB1BP1, ITPR1, ITPR3, JCAD, KCNB2, KCNH2, KCNIP1, KCNK2, KDM1A, KDM4D, KIF15, KIF26A, KLHL25, KLHL3, KLK3, KLRD1, KMT5C, KREMEN2, KRT1, KRT32, KRT83, L3MBTL3, LBR, LEP, LGALS9C, LHCGR, LIMK1, LOXL2, LRIF1, MAG, MAGT1, MAOB, MAP1A, MAP3K12, MAP3K14, MAPK12, MAPK8IP2, MBD3, MDK, ME1, MED12, MEIS2, MICAL2, MIS18A, MOV10, MREG, MT-ND3, MTMR4, MUC5AC, MUL1, MYBPC3, MYO3A, NACA, NAPB, NAT10, NCK2, NDE1, NDUFAB1, NDUFS8, NEK8, NFKBIZ, NGF, NGRN, NKAP, NOG, NOL6, NOTCH1, NPAP1, NSF, NSMF, NTF3, NTRK1, NUP107, OPN3, OPRM1, OR10K1, OR2H1, OR4E2, OR4K17, OR4N5, OR51M1, OR56A1, OR5D18, OR5K4, OR8B12, OSTF1, OTOP2, P2RY1, P4HA2, PADI3, PAK2, PAPLN, PARD6A, PAX2, PBX1, PCBD1, PCK2, PCYT1A, PDCD1, PDGFRA, PDPK1, PDX1, PELI1, PENK, PEX11B, PFKL, PGAP1, PHEX, PIH1D1, PIK3CA, PIK3R4, PIN1, PINK1, PIP4K2A, PKD2, PLA2G2D, PLA2R1, PLAU, PLCH2, PLPP1, PLPP2, PNLIP, PNPLA2, POLA1, POLR2D, POU4F3, PPFIA3, PPIL1, PPP1R9B, PPT1, PRAMEF10, PRAMEF5, PRICKLE3, PRKACB, PRKCA, PRKCE, PRKDC, PROM1, PRSS56, PSMD10, PSMD11, PSRC1, PTGS2, PTH1R, PTK2B, PTPN11, PTPRM, PVALB, PYCARD, QARS1, RAB38, RAB7A, RALB, RAP1A, RAP2C, RARG, RAX, RBM15, RBX1, RELA, RHBDF2, RHOA, RHOJ, RHOT1, RHOV, RIOK2, RIPK2, RNASE10, RND2, RPL14, RPL21, RPRD1B, RPS6KA1, RPS7, RSAD2, RTKN, RTN4, RUFY1, RXRG, SAMD4A, SAR1A, SARDH, SASH3, SCART1, SCNN1G, SCRIB, SDK1, SEMA4A, SERGEF, SERPINE1, SETD2, SH3BP1, SH3GL3, SH3GLB1, SHANK1, SHC3, SHKBP1, SIDT2, SIN3A, SIX4, SLC10A5, SLC12A2, SLC13A4, SLC16A2, SLC17A5, SLC25A12, SLC2A8, SLC34A1, SLC38A2, SLC39A11, SLC45A1, SLC4A3, SLC6A18, SLC8A1, SLC8A2, SLC8A3, SLCO2A1, SLITRK3, SMARCC2, SMARCD2, SMC2, SMR3A, SMTN, SMTNL2, SNCA, SNW1, SNX16, SOX10, SPARC, SPCS2, SPINK4, SPRY4, SPTBN1, SPTBN2, SPTBN5, SRSF1, SSR3, SSTR4, ST6GAL2, STAT3, STC1, STEAP1, STIM1, STK3, STXBP1, SUPT5H, SYCP1, SYDE1, SYNE2, TAB3, TACC1, TACSTD2, TAF11L2, TET2, TF, TFCP2, TFEC, TFPT, TGFB2, TIMMDC1, TJP1, TLR3, TM9SF4, TMOD1, TNFSF11, TNNI3, TNRC6A, TOGARAM2, TOMM20, TP53INP1, TPCN2, TPST1, TRAF2, TRAF3, TRAPPC8, TRIM32, TRIM37, TRIM69, TRIML2, TRIP13, TRMT1L, TRMT2B, TRPA1, TRPC5, TRPV2, TSC2, TST, TUBA3C, TWIST1, TYROBP, UBC, UBE2J1, UBXN2A, UFM1, USP34, VAMP2, VAMP7, VAV1, VCP, VDR, VPS13D, VPS9D1, WAS, WDFY4, WDR76, WNT4, WNT5A, WNT7A, WRNIP1, YIPF2, YWHAB, ZFAND2A, ZFYVE26, ZNF609, ZNF804A

Column: mmc5.xlsx-h_all_v2022_1_Hs_symbols-Unnamed_337
Genes (561): ABCB11, ABCB7, ABCC8, ABCG5, ABL1, ACADSB, ACSL1, ACTB, ACTL9, ACTN2, ADAM17, ADGB, ADGRL3, AFDN, AGTR1, AKAP8L, AKR1C3, AKT1, ALDH1A2, ALDH3A1, ALK, ALKBH4, ANG, ANGPTL3, ANK3, ANO3, ANO9, AP3M1, APH1A, APOA4, APOB, APOBEC3A, ARHGAP35, ARHGAP9, ARHGEF10, ARHGEF4, ARHGEF9, ARL13A, ARL2BP, ARNT2, ASB2, ASF1B, ATAD1, ATF6, ATP13A3, ATP1B1, ATP2B2, ATP2C2, ATP5F1E, ATP6V1B1, ATP6V1G3, ATRNL1, AURKC, AXIN1, AZI2, BABAM1, BAD, BAIAP3, BCAT2, BCHE, BCL7B, BHLHE41, BMERB1, BMP7, BMPR1A, BOD1, BRCA2, BRSK2, BUB1B, C1QC, CACNA2D4, CAND1, CAPN2, CAPRIN1, CAV1, CAV3, CBLN1, CCL25, CCN1, CCR2, CD177, CD28, CD63, CD74, CDA, CDC73, CDK5R2, CDK5RAP2, CEACAM1, CELSR2, CEP63, CHMP1B, CHORDC1, CHRNA9, CIZ1, CLDN17, CLEC4G, CNNM4, COLEC10, COQ6, COX4I1, CPLX3, CRACD, CRLF2, CYCS, DDI1, DDRGK1, DDX3X, DENND3, DGAT2, DGKE, DHFR2, DISC1, DMAP1, DNA2, DNMT3L, DPAGT1, DPY30, DTNBP1, DVL2, EBF2, ECM1, EDA2R, EDN1, EHD2, EIF2AK3, EIF3K, EIF5, ELL3, EMILIN2, EMP2, EMX2, EPHA3, EPHA7, EPN1, ERBIN, EREG, ESR1, ETF1, EVX1, EXT1, EXTL2, F2, FABP4, FADD, FANCD2, FASN, FBXO11, FBXO22, FBXW7, FCN2, FFAR4, FGF11, FGF22, FGF9, FGFR2, FHL2, FKBP1A, FKBP4, FMO5, FMR1, FNBP1L, FOXC1, FOXC2, FOXK1, FSCN3, GABARAPL1, GABRE, GAL, GAS2, GATA3, GATA6, GBA1, GCNT2, GDI2, GH1, GHSR, GK, GLI2, GLP1R, GNB3, GNB5, GNL3, GNRH1, GPC5, GPR37L1, GPR55, GPSM2, GRB2, GRIPAP1, GRM5, GSTO1, GUCA1A, GZMB, H1-5, H2AX, H4C6, HCRTR1, HDAC2, HEG1, HES1, HHIP, HIF1A, HILPDA, HLA-A, HLA-C, HLA-DPA1, HLA-DRA, HOXA5, HPGDS, HS2ST1, HSD11B2, HSD17B13, HSF1, HSP90AB1, HSPA1B, HSPA5, HTR1B, HTRA2, IER3IP1, IFNA2, IFNG, IFT56, IHH, IKZF3, IL10, IL13, IL15, IL18, IL18R1, IL33, IL36A, IL4R, IL6ST, ILK, INHBA, INKA1, IRS1, ISG20L2, ITGA8, ITGAM, ITPR2, JAK2, KANK2, KAT6B, KCNG4, KCNJ10, KCNJ2, KCNK3, KCNK4, KCNQ5, KCTD8, KIF7, KIF9, KIRREL2, KLHL22, KLRC1, KRI1, KRT17, KRT2, KRT27, KRT33A, KRT84, LAMA1, LARP1, LCAT, LDAF1, LDLRAD4, LGALS9, LGR5, LHX3, LILRA4, LNPEP, LONP1, LPIN2, LRP1, LRRC55, LRRC8A, MACF1, MAFB, MAP1LC3B, MAP1S, MAP3K4, MAPK8IP1, MAPKAPK3, MAPT, MAS1, ME2, MECOM, MECP2, MED19, MED31, MEF2C, METTL4, MFSD2B, MIS12, MKKS, MMD2, MMUT, MON1B, MPC1L, MRNIP, MSC, MSI1, MT-ND4, MT1A, MTM1, MUC6, MYF5, NBR1, NCBP2L, NCK1, NCK2, NDUFB1, NDUFV2, NEFH, NEK1, NEK7, NFKBID, NGFR, NIPAL4, NLGN1, NLGN3, NLK, NOCT, NOL3, NOTCH2, NR1D1, NR2F6, NSG2, NTF4, NTN4, NTRK1, NTRK2, NTSR2, NUP58, OR11G2, OR1L3, OR2A2, OR4N5, OR51B5, OR51Q1, OR51T1, OR52E4, OR5AS1, OR5L2, OR5T2, OR6C65, OR6Y1, OR8G5, P2RX6, P2RY12, P2RY2, P4HA3, P4HB, PAX5, PAX6, PAXIP1, PCK1, PDGFRB, PDXP, PECAM1, PEF1, PELI1, PER1, PFKM, PFN1, PHACTR1, PHF10, PHIP, PICK1, PIK3CA, PIK3R4, PIP, PKD1, PKLR, PKN3, PLAUR, PLCG1, PLPP2, PLPP3, PMS2, POLD1, POLR2G, POMK, POU2AF1, PPARA, PPIL2, PRAME, PRAMEF9, PRKAA1, PRKACG, PRKCB, PRKG2, PRPF19, PSD3, PSMD12, PSMD13, PSRC1, PTAFR, PTGS2, PTPN11, PTPN2, PTPRC, PTPRF, PTPRN, PVRIG, PXN, PYCARD, RAB2A, RABGAP1, RAE1, RASGEF1A, RDH11, RGS8, RHOH, RHOU, RICTOR, RIMS1, RIN1, RIPPLY3, RNF11, RNF128, RNF14, RNF152, ROCK1, ROGDI, RPL5, RPL7A, RPS27L, RPS6KA3, RPS8, RPS9, RSPO2, RTN4R, RYR1, S100A10, S100A13, SBF1, SBF2, SCAF1, SCARB1, SEC22B, SELE, SEPTIN5, SERPINB3, SFRP1, SGTA, SH3BP1, SHROOM3, SIPA1L1, SIRT7, SLC12A3, SLC12A5, SLC12A6, SLC17A1, SLC1A6, SLC25A12, SLC25A33, SLC25A37, SLC29A1, SLC2A8, SLC30A1, SLC39A5, SLC40A1, SLC6A8, SLC8A3, SLCO1A2, SLIT2, SMARCD1, SMARCD3, SMCHD1, SMG1, SMPD1, SMPD4, SNAI2, SNCG, SOCS1, SPIRE1, SPO11, SPP2, SRC, SSBP3, SSTR5, ST6GAL1, STAT4, STAT6, STK11, STX8, STXBP3, SWAP70, SYK, SYT17, TAF1, TAF4B, TAS1R1, TBC1D22B, TBC1D24, TBK1, TCAP, TEKT3, TENT5C, TERF1, TFDP2, TGFBR1, THNSL2, TINF2, TLN1, TLR2, TLR4, TMBIM6, TMEM106B, TMEM223, TMSB4X, TNFSF13, TNFSF4, TNNT2, TNRC6A, TNXB, TRA2B, TRAF6, TRERF1, TRIM11, TRIM5, TRPC6, TSPAN4, TTF2, TTI2, TUB, TUBA1B, TUBB2A, TWIST1, TYRP1, UBAC2, UBAP2, UBB, UBE2L5, UBXN7, UQCC1, USP47, VAC14, VCAM1, VCP, VCPKMT, VEGFA, VPS54, VSIR, WNT10B, WNT11, WNT7A, WNT7B, YTHDF2, YWHAG, ZC3HAV1, ZDHHC9, ZEB2, ZFP36, ZGPAT, ZNF549, ZNF596, ZNRF1

Column: mmc5.xlsx-h_all_v2022_1_Hs_symbols-Unnamed_338
Genes (577): ABAT, ABCB11, ABCC8, ABCG1, ABCG8, ABLIM3, ACADS, ACIN1, ACSL1, ACSL3, ACSL6, ACVR1C, ADAM2, ADAMTSL2, ADGRB1, AGO1, AGTPBP1, AKAP6, AKAP7, AKNA, AKT1, ALCAM, ANGPT1, ANGPTL3, ANXA1, ANXA11, ANXA3, ANXA6, AOC1, APOA1, APOA2, APOBEC3F, APOBEC4, APP, AQP4, ARC, ARHGAP22, ARHGEF18, ARL5B, ARL8B, ARRB1, ASAH1, ASIC3, ATF6, ATF7IP, ATG5, ATP10A, ATP1B3, ATP2B3, ATP5F1C, ATP7B, ATP8A2, ATXN7, AXIN1, AXL, B4GALT1, BACE2, BAG6, BAIAP2L1, BARD1, BAX, BBOF1, BCL10, BCL2, BCL2L1, BDKRB1, BDP1, BECN1, BIRC7, BLOC1S4, BMPR1A, BMPR1B, BST2, C2CD2L, CACNA1C, CACNA2D1, CACNA2D3, CACTIN, CALML5, CAMKV, CAMSAP3, CASK, CASP8, CASP8AP2, CASR, CATSPER3, CBFA2T3, CCDC178, CCND3, CCS, CD79A, CD80, CDK20, CDK5R2, CEMIP, CHMP1B, CKAP4, CLCF1, CLSTN1, CNOT11, CNPPD1, CNTLN, CNTNAP2, COLEC11, COPS3, COX7B, CPLX4, CRACD, CRBN, CSRNP1, CTDP1, CXCR3, CXCR5, CYB561A3, DAAM2, DAGLB, DDR2, DDX11, DEPDC1, DERL2, DGKD, DLL1, DMAC2L, DNAI1, DNAI2, DNAJB9, DNER, DOCK7, DPH5, DPYSL5, DRC11L, DVL3, DYNC1H1, EDNRA, EFHC2, EFNA5, EIF5A, ELAPOR1, ELOVL6, EN1, EPHA4, EPM2AIP1, EPRS1, ERCC3, ERCC4, EREG, ESR2, EVX1, EXT1, EXTL3, EZH1, EZR, F2R, FANCG, FAU, FBXO10, FBXW7, FCGR2B, FER, FETUB, FGF10, FGF12, FGF20, FGF21, FGF22, FGFR2, FGFR4, FGFRL1, FKBP1B, FLRT1, FMNL3, FNDC4, FOSB, FOXD1, FSCN3, FZD4, GATA4, GBA1, GDNF, GH2, GHRL, GJA1, GLDC, GLI1, GLI3, GLIS3, GLRA1, GNG5, GOLGA2, GOLGA4, GP1BA, GPC3, GPIHBP1, GPR132, GPR65, GPSM3, GRIK2, GRM6, GSPT1, GSTP1, H2AC8, H4C12, HAGH, HAMP, HAP1, HAS2, HAUS3, HCN1, HERC5, HIPK1, HLA-B, HLA-DPB1, HLA-DRB1, HOXA7, HS1BP3, HSBP1, HSD17B4, HSF1, HSPA6, HSPBP1, HTATSF1, HTN1, HTR3C, HYAL2, HYCC1, IAPP, IARS1, IFNGR1, IGSF21, IKZF2, IL12B, IL13RA1, IL16, IL19, IL1A, IL20RB, IL2RA, IL6, INAVA, INHBB, INSIG2, INSR, INTS3, ISL1, ITGA10, ITGB2, ITPKC, ITPR3, JMJD8, KAT2A, KAT2B, KCNA1, KCNJ3, KCNK18, KCNMA1, KDM8, KIF1A, KIF3B, KIRREL1, KLC2, KLF4, KLF7, KLHDC10, KLHDC2, KLHL17, KLHL25, KLK6, KMO, KMT5B, KRT3, KRT33B, LAG3, LARP7, LDLR, LIF, LIG4, LLGL1, LPL, LRP2, LRRK1, LRTM2, MAD2L1, MAEL, MAFF, MAP3K6, MAPK3, MAPT, MBP, MEGF8, MEIS1, MFF, MFSD8, MGAT1, MIF, MMP14, MRPL35, MT-ND4L, MT1B, MUL1, MUS81, MVD, MYCBP2, MYD88, MYF6, MYH10, MYH3, MYOM1, MYOM2, NAA80, NANOS1, NAPEPLD, NCAPD3, NCKAP1L, NCKAP5, NCOR1, NDEL1, NDUFB2, NDUFV3, NEDD4, NEFL, NEK2, NHERF1, NIPSNAP2, NKX2-8, NKX3-1, NLE1, NLRP6, NOD2, NOL3, NOS1, NOTCH3, NOX4, NRG4, NSUN2, NTN1, NTRK1, NTRK2, NTRK3, NUP62, OFD1, OLA1, OR10AG1, OR10G8, OR11G2, OR11H7, OR1L1, OR51A4, OR51I1, OR52N2, OR5K1, OR6C68, OR6K3, OR6T1, OR6V1, OR8K5, OSTN, P4HTM, PAFAH1B1, PAK1, PAX6, PCK1, PCSK1, PCSK1N, PDE5A, PDE8B, PEX11A, PF4, PFKP, PFN1, PFN2, PGR, PICALM, PITX2, PKD2, PKM, PLAT, PLCG2, PLEKHF2, PLPP3, PLXNB2, POLE, PPP1CC, PPP1R1B, PPP1R35, PPY, PRAMEF10, PRKAA2, PRKAG2, PRKD3, PSMB7, PSMC3, PSMD13, PTAFR, PTF1A, PTGER4, PTPN6, PTPRJ, PTPRM, PUS10, QPCT, QSOX1, QTRT1, RAB12, RAB1A, RAB21, RAB5B, RAB5C, RABGAP1, RAD51, RALGPS1, RAPGEF2, RARA, RBX1, RC3H2, RECK, RELN, RFX6, RHOT1, RHOU, RIOK3, RIPK2, RNF138, RNF168, RP1, RPL22L1, RPS14, RTN4, RYR2, SBDS, SCARB2, SCCPDH, SCG2, SCIMP, SEC16A, SELP, SEMA6A, SEMA7A, SEPTIN4, SERPINA2, SERPINB4, SERPINC1, SERPINF1, SET, SFRP2, SGPL1, SH3BGRL, SH3GLB1, SIPA1L1, SIRT2, SIRT6, SLAMF1, SLC12A2, SLC12A4, SLC17A9, SLC1A7, SLC22A1, SLC34A1, SLC37A2, SLC39A10, SLC8A1, SLC9A4, SLC9A7, SLCO1B1, SMAD4, SMARCA5, SMARCAD1, SMARCD2, SMARCE1, SMC6, SMN1, SMPD1, SMPDL3B, SNAP29, SNCA, SNX17, SOX4, SOX9, SPAG8, SPANXA1, SPDYE8, SPOCK2, SRF, SRI, SS18L1, STAT3, STAT5A, STIM2, STK3, STOM, STOX1, STX3, STX8, STXBP6, SUFU, SUMO2, SUPT6H, SYNE1, SYVN1, TACR3, TAF1, TAF10, TAF4, TARBP2, TAX1BP3, TBXT, TECTA, TERT, TESK1, TET1, TEX15, TF, TFEC, TGFBR2, TLR2, TLR3, TMED4, TMEM127, TMEM204, TMSB4X, TNF, TNFRSF17, TNFSF11, TNNT3, TNR, TNS1, TNS2, TP63, TREML4, TRIM25, TRIP4, TRIT1, TRPM2, TSPO, TTBK1, TTC3, TTYH2, TUBG1, TULP1, TYK2, UACA, UBE2B, UBE2H, UBE2K, UBE2T, UCMA, UCN2, UCP3, UFL1, UMOD, UPP1, USP14, USP21, USP47, VIP, VPS26A, VPS35, WASHC2C, WBP11, WDR62, WDR74, WDTC1, WFDC8, WIPF3, WNT4, WNT8A, XBP1, XCL1, XIAP, XRN1, ZBTB1, ZC3H15, ZDHHC11, ZDHHC21, ZDHHC9, ZNF420, ZNF8, ZSWIM8
